Paper: PMC9751185
Gene lists read by software from the paper's tables and supplementary files (Rummagene). Names were converted to human gene symbols, whatever the organism studied; row order is not kept.

Column: Table_2.doc-0-Genes
Caption: blue and yellow modules were identified as the key modules (78 module genes in **Table S2**)  Click here for additional data file
Genes (78): SMTN NR4A3 BATF3 FCGR3A H1-4 IGF1 EBF3 CLDN5 ZBED6 TAGLN ZNF462 CD69 CD163 TNNT2 CLEC14A CKM P2RX1 CCL4 GIMAP5 TIMP1 COG4 CD86 BIRC3 GLRX FERMT1 TET1 TNF TNFAIP6 SRPX2 MMP19 RBM15 HAPLN2 MNDA SPP1 CYBB MAML3 HDC FCN1 ANKRD36 H4C8 CCL3 UAP1 CENPP PCP4 DPP4 SYNM FLNC LILRB3 PLAUR CCN1 KRT6C ASB2 CD33 ACTA1 HPR ZNF486 CSRNP1 AIF1 GIMAP6 SERPINA3 TWIST2 FPR3 C1QB WNT6 TSPAN7 H1-3 CCL14 ACTG2 CCL13 CNOT12 MMP9 TNFRSF12A ABI3BP NUAK1 SCN4B ACTA2 VWF CCL18

Column: fimmu-13-1054445.nxml--Genes
Caption: FCGR3A, AIF1, CD163, CCL4, TNF, CYBB, MMP9, and CCL3 ( Figures 6A, B and **Table 3**)  The hub genesCD86TNFFCGR3AAIF1CD163CCL4CYBBMMP9CCL3
Genes (9): AIF1 FCGR3A CD86 CCL4 CCL3 TNF MMP9 CD163 CYBB
